Paper: PMC7852366
Gene lists read by software from the paper's tables and supplementary files (Rummagene). Names were converted to human gene symbols, whatever the organism studied; row order is not kept.

Column: 12876_2021_Article_1626.nxml--Gene_symbol
Caption: An available Expression profiling data set (GSE3670**1**)  Upregulated genes specially involved in pain transmission in IBS-D patients in comparison with HVsCCL13BDKRB2TRPA1ACPPSLC1A2P2RX4GRPRNPFFCCKBR
Genes (9): P2RX4, CCKBR, ACP3, GRPR, NPFF, BDKRB2, TRPA1, CCL13, SLC1A2
